Paper: PMC9921181
Source: Rummagene, which extracts columns of genes from supplementary tables. Genes are given as human symbols even where the study used another organism, and not in the table's order.

Column: nutrients-15-00635.nxml--Protein
Caption: TBS-T. Later, the membranes were incubated with the indicated primary antibodies, as listed in **Table 1**  Primary antibodies used for Western blottingeNOSnNOSPRRACE2AT1RMAS
Genes (5): ACE2 AGTR1 MAS1 NOS1 NOS3
